Paper: PMC3197770
Gene lists read by software from the paper's tables and supplementary files (Rummagene). Names were converted to human gene symbols, whatever the organism studied; row order is not kept.

Column: v1.xml-Table_2-Gene; v1.xml-Table_4-Gene
Genes (19): ADRA2A, ADRB1, ARRB1, DLG1, DLG4, DLGAP2, GIPC1, GNAL, GNAS, GOPC, GPRASP1, GRB2, MAGI1, MAGI2, MAGI3, PDE4D, PRKACA, SH3GL2, SH3GL3
